Paper: PMC5681673 (part 1 of 2)
Source: Rummagene, which extracts columns of genes from supplementary tables. Genes are given as human symbols even where the study used another organism, and not in the table's order.

Column: 41598_2017_15194_MOESM4_ESM.xlsx-Protein_groups-Gene_names
Caption: Supplemental Table S
Genes (1841): NCAPG, PSMB6, PSMA1, LMNA, COLGALT1, MMS19, UBE2V2, VSIR, GALK1, CENPP, TRAPPC1, DSCAM, SBDS, PNMA1, PTGR1, CORO1C, FBLL1, COL12A1, GYG1, CCAR2, IGF2BP2, CLCC1, PCNA, SPCS2, RAI14, NAPA, PSMB3, CD44, RAB1A, PIR, RPL9, ARHGEF1, AAMP, NCAPD2, SRSF1, FKBP7, CHTOP, RDX, SMARCC1, ANXA4, MAN2C1, GMPS, HNRNPK, PSMC2, HAUS8, GLOD4, EIF3D, KCTD5, YWHAZ, HNRNPA3, NSDHL, PDCD5, CALR, PA2G4, SAP18, EIF3B, HMGN1, TMEM165, NAA38, CFAP36, REEP5, APOL2, NGLY1, TSN, EPHX1, CBR1, DNAJB11, NIBAN1, BTF3, ATP1A1, MCRIP1, TXNDC17, EMC1, RPS5, PCID2, SLC25A5, TCIRG1, ATP6V1G1, TGFBR1, MSH2, ARHGAP21, GPS1, IDH1, NARS1, FUBP3, NELFB, SLC2A1, UCK2, UFD1, NCLN, GTF2I, KTN1, ATIC, TPM2, HIF1A, TAF15, ZYX, SERBP1, RBM6, LMO7, RCN2, LAMTOR1, SUZ12, SEC22B, GLS, SMU1, PHB1, RPS24, DLST, PFDN2, RANGAP1, RHOA, PSMD12, ERBIN, SRI, RAB34, VPS29, MIF, IL18, NUMA1, SMC3, DDX39B, MVP, TIMM13, RPL23A, GIPC1, AP1G1, ATP8B1, ITPRID2, OSGEP, PUM2, TAGLN, RPL35, PPP2R1A, CKAP5, TCOF1, MARS2, GNL1, OR51V1, SMC2, NUP153, CLPTM1, HNRNPUL1, TUBB3, CAPN1, TTLL12, GART, GDI1, RPS6, DNAJB2, CCT7, STEAP3, CIP2A, ZFYVE28, DCTN1, HBS1L, VPS45, MSN, EPHA2, TBCA, PPME1, POLR2E, UBASH3B, SRSF3, RIC8A, SCD, PHF6, CD151, COPG2, AP2A1, VAMP7, RAN, FDPS, TPD52L2, OLR1, NAP1L1, ATXN3, KCTD10, GABPA, NPC2, PSMD5, BAX, MAGED1, UCHL5, PAFAH1B2, SDC4, TBCE, SGTA, HUWE1, PIEZO1, ATP10D, SH3GLB1, VARS1, HSD17B10, PAK2, TIAL1, CRIM1, CWF19L1, RNF220, EIF3L, OSBP, FNTA, HNRNPM, WIZ, CUTA, ANXA1, STAM2, AP2A2, RPL10A, ZDHHC20, IPO8, SEMA5A, RPL29, ABHD16B, UTP25, MDH2, MCM7, NDFIP2, TM9SF3, GAA, EIF5B, UBE4B, LMNB2, HSP90AB1, PSMD9, PABPC1, NEDD4L, KANK2, CPSF6, IPO9, EMD, MAP7D1, SPARC, HM13, HSPE1, SNRPA1, FLNC, ALYREF, GPRC5A, RPL13A, EID1, RCN1, EMG1, PM20D2, RFC3, TRAP1, TUBB, GRIPAP1, PANK4, GNS, IFI16, LCK, ADK, SAE1, RBX1, BTBD17, FN1, RRBP1, CDC37, VPS25, SNRPC, FUS, EIF2B1, CAP1, ADRM1, CNOT9, CDC50A, ZRANB2, RSU1, NAE1, RPS27, AP3S1, RPS20, TOP2A, NQO1, TOM1L1, AAMDC, ITCH, CAMSAP2, GGCX, TMEM59, SLC4A7, RPL32, NF2, STAT3, FAABTP, MAP1B, ITM2B, PTTG1IP, RELCH, SF3A1, RMDN1, IARS1, ASPH, EFHD2, GBA1, UTP15, NUP37, ATP5PD, KIF16B, CCT3, RUVBL2, YWHAQ, PEBP1, FAF1, PSMC3, KRR1, TRIP13, TDP2, EFTUD2, EPN1, EFNB1, MACROH2A1, ACTR1A, FKBP10, PKN1, YWHAH, BLOC1S1, GSTM5, SEC13, SF3A3, CUL4B, RPL18A, CFL1, PFKP, SCARB2, TXNIP, GPR107, USP19, ACSL3, SCRN1, SIVA1, SAMHD1, LDLR, AGFG1, DLD, NUP50, MAP2K3, P3H1, HNRNPF, ODF2, HEBP1, HNRNPD, RAB18, MFF, POLR2A, KHSRP, VIM, SIN3A, ITGA3, RANBP1, COXFA4, INTS13, GFPT1, CAVIN2, FANCI, GTPBP10, ATL3, ANTXR2, CLIC1, EMB, RPL34, DBN1, YWHAB, TIMM44, SLC12A4, DIP2B, PREP, APOBEC3C, H4C1, MCM5, IFIT3, TUFM, VAMP4, HNRNPL, SERPINB6, RAB11FIP5, MARCKS, RPS9, ACAD9, RBCK1, TBL3, CUL3, NUP43, TGFB1I1, ARHGAP1, ARHGDIB, CDC5L, STARD7, RNPEP, ARPC2, TPMT, ZC3H14, CCT2, NONO, DDX42, CYP51A1, ADAM9, SCAF1, LOX, PLPBP, NHP2, RELA, FKBP4, FKBP2, ACADVL, SAXO6, CPNE3, IDH2, TOPORS, IQCH, PLEKHM3, PPIB, ATP13A3, DNAJB4, ERLEC1, COPS2, OGT, RAD18, RHEB, CHMP2B, TRIM23, FANCD2, MSH6, EIF1AX, EIF2S1, B3GLCT, RPN2, PRMT1, PSMD8, NRBP1, USP9X, PFN2, MTPN, NRP1, SF3B4, STT3A, POLD1, TDRD5, SF1, RABAC1, DHX9, SSB, WDR1, UBXN2A, EIF3A, ACAT2, CDC73, MSMO1, DHCR24, MPP2, PFDN6, LRP6, STT3B, SLC43A3, SF3B2, PAM, MOSPD2, PALM2AKAP2, RABEP2, FGF2, SLC30A1, NBR1, BLVRB, HBEGF, DAPK1, MTX2, DBNL, HSPD1, PDIA3, ILF3, NUFIP2, CYP4F12, ARL15, NPLOC4, CFL2, PSPH, SNRPB2, LARS1, PARP14, SLC20A2, CLIP1, CTNND1, ILF2, DNAJB12, UTRN, SPC24, LRP1, FAM174A, NUCKS1, ACTG1, SLC25A3, MYH10, ARF4, PLEKHA5, EXOSC10, RPL36, NUTF2, PSMA3, CD46, PSMC1, ELOB, EPS15, RPS12, CALU, GCN1, SLC20A1, ATP11B, SKP1, FH, ACO2, SCAMP1, PSMA6, STMN2, RPS23, CALCOCO2, PSMD6, FBL, DNMT1, ERP29, SUMF2, CAPNS1, ILK, TTC1, TARDBP, TMEM127, NDUFAF1, GJA1, GTPBP4, SPART, VPS13A, SDC2, HSDL1, DCAF4, GOT1, EIF3F, RFC1, XRCC6, NUP35, CCT4, UTP4, DDX5, ALDH16A1, DNAJC2, PIK3C3, FBXO28, BUB3, ABCF1, EIF4G2, CHCHD3, PACS1, ANXA6, ACOT9, HAGH, LRPPRC, FEN1, PSMB5, EIF4H, CIAO1, SLC39A7, PDLIM7, APEX1, TUBA1C, GDI2, COPE, MSI2, G6PD, CYB5R3, CCDC14, CSPG4, ABCC1, NDUFA12, CKAP2, ATP5PB, RACGAP1, MAT2B, HNRNPH3, SNRPD3, PDIA4, ATG3, RNH1, PRDX5, RPS16, MYSM1, PTBP3, IL6ST, PEG10, STX4, APIP, UTS2, SMC5, CSTB, PCNP, RPS4X, NDFIP1, NUP54, HNRNPC, MYO6, USP1, SRSF6, RTCB, PPP6C, UQCRC1, SSRP1, RTN3, LAMC1, FKBP3, MOGS, RBM14, UBA1, RBM39, PTMS, EHD1, ETF1, RPL21, RUVBL1, NPEPPS, LIAT1, USP7, FCHO2, HDGF, AK1, YARS2, PPP1CC, ADNP, TK1, ABHD17A, DUT, SNRPD2, GBE1, SACM1L, RABGGTB, DAG1, PHB2, PPIA, RPL24, TBC1D15, GGCT, ARL3, SH3GLB2, SNX2, PJA2, QKI, POR, SMC1A, AKAP12, PSMD14, ATP1B3, AMOTL2, FHL2, AIP, DPYSL3, CROCC, GNG12, SMC4, PRMT5, PEX11B, PAFAH1B3, PRAF2, U2AF2, ATP5PF, FOCAD, H2AC21, MIPEP, RABGAP1, PSMB1, CTNNB1, SPTLC1, CALD1, PPP4R2, PFDN1, CTNNA1, TRAPPC14, CRTAP, DPYSL2, F2R, RPS15, HNRNPR, MPC2, CAPRIN1, PSPC1, STMN1, PTPA, ATP5MG, SAFB2, CLDN11, YKT6, TGFBR2, TMEM109, F3, ARB2A, RHOC, CBX1, PIK3C2A, GINS3, ATXN2, LDHB, SPOUT1, PHGDH, SMAD2, PCBP1, UBXN7, KIRREL1, TRA2A, PGM1, RPRD1B, RNF168, TRA2B, SUB1, ITPR1, CTSB, TPR, SLC7A11, COPG1, PSME2, MAGED2, RBM15, LENG8, STRAP, CAP2, CORO1B, NEK7, ARFGEF3, HSP90AA1, YIPF3, APC, GLTP, RANBP3, BRCC3, LAP3, COX5A, NCKAP1, ENO2, PELO, WASHC5, NUP93, DCTN4, FTSJ3, STOML2, PRPF19, EIF4A3, IDH3A, GGA1, PGRMC1, DNAAF5, EAPP, DHRS13, DCTPP1, IPO4, ARL8A, SRRM2, PLAA, AUP1, TPM4, ITGA5, TOX4, ILRUN, C12orf57, PIMREG, PRPF8, APRT, RPL30, SLC26A6, BIRC6, RPL19, PAFAH1B1, PDCD6IP, PPDPF, ALDH18A1, SLC25A11, PTMA, NNT, AATF, COPB1, TECR, AIMP1, PTK7, SNRPE, SFPQ, UIMC1, UBAP1, CCDC93, UBR2, TPI1, LMNB1, RPL4, SLC1A5, ACOT7, HADHA, INTS7, XPO5, PRDX3, NCBP1, ADAR, ETFA, UAP1, ZPR1, PSME3, ATXN2L, HS2ST1, CPNE1, PACSIN3, RPS10, VAPA, RPL13, MORF4L1, ATP11A, DLGAP5, RPLP2, MDH1, RPL17, FAU, UMPS, JAG1, GAPDH, ACP1, AIFM1, EPB41L2, XAB2, RACK1, HSD17B4, CTPS1, PFDN5, PLCB1, HPRT1, PPA1, UBR5, NECTIN3, ANXA5, WARS1, GLB1, SFT2D2, AP2M1, S100A11, DDOST, LASP1, DHPS, OXCT1, FAM120A, ANP32A, DHX15, DAZAP1, POGLUT3, HNRNPLL, HSDL2, EXD2, BAG2, UPF1, ATXN10, USP13, GPI, NANS, MCL1, CAD, PRKDC, CDC42, ENO1, TOMM70, MLEC, RPL27A, FAM234A, TFG, PRPSAP1, ATP5F1D, ANTXR1, MCCC2, SERPINH1, LAMP1, NDUFA8, PLCB4, PLEC, DIAPH1, SSR4, RPS25, OGDH, ERP44, RPA1, GDPD1, HAT1, ME2, RPS3, CCT6A, VIPR1, HDAC7, ITPR3, ZFR, PATJ, UGP2, MACROH2A2, SLC1A4, UBL7, WDR26, DDB2, ERGIC3, MYL6, CTNNBL1, RNF114, GSTP1, UBE2L3, CAST, GNPNAT1, TWF2, MCM3, HSPA4, SYAP1, YARS1, RPL22, PSMA4, PSMB4, PSMA5, AXL, SLC25A1, LRP8, ERH, GINM1, EIF2S2, MAN2B1, RCC2, RPS8, ARCN1, HP1BP3, VAT1, BANF1, UTP6, SSR1, RGS10, PACSIN2, ESYT1, SYPL1, VPS26A, FLII, PI4K2A, ACADM, PCK2, FCRL3, ADSL, WRNIP1, RPS6KA5, DHX38, PPM1G, DNM1L, RAB3A, RPS14, PPP1R7, SLC19A1, PNP, FUBP1, LSM7, STARD4, RO60, TRIM32, NOP58, EIF3M, EPB41L5, MGST3, ELAVL1, TG, SHMT2, CCT8, KIF5B, UNC45A, RPL31, COPS6, FAM168A, PRKAG1, RPL28, XPO4, MCM4, GMPPB, LRPAP1, PGM3, DYNC1H1, TCEAL1, MGRN1, UBA6, PSMD10, L1CAM, CADM1, LPP, SLC30A7, YAP1, SNRNP200, HNRNPUL2, NDUFV1, RPS15A, PLOD1, SH3BGRL, ITGB1, TALDO1, MCM6, OTUD7B, RFWD3, JAK1, SMARCE1, HDGFL2, WASHC4, TMPO, ADCY3, S100A16, TSPAN10, G3BP2, ATP5ME, SMAGP, ANLN, CMPK1, SUPT16H, SLC12A2, MYO1B, CNP, CSDE1, CDH2, MPZL1, TMEM184C, CAND1, HSP90B1, SLC6A8, TP53, LAMB1, NUP188, RPS18, ARPC1A, ARF6, MRPL49, CEP55, ELAVL2, PCMT1, SPTAN1, ATP5F1B, KRT18, SORD, LGALS1, EIF4A1, UBE2Z, ROCK1, XRCC5, MME, PDE8A, SLC3A2, ACTN1, DDX27, UFL1, GSTO1, SEC23A, KARS1, RPL14, HSPB1, DNAJA1, SLC9A7, ARPC5, SNRNP70, MTCH1, RTN4, EEA1, CTSA, TEPSIN, ALDOA, XPOT, PMVK, SCAMP2, RNF26, ITPR2, RAB7A, SRP9, CANX, FLNA, RAB3B, MFSD1, DNAJA2, PURB, ADPRS, OXSR1, PPP1R12A, UBE2T, SQSTM1, WDR82, IQGAP1, SLC7A5, GPD2, PSAT1, SRP72, MSTO1, FANCE, NAP1L5, ATP5PO, MED14, TPT1, ZWINT, VAMP5, EVA1A, PRDX1, MARK2, DCUN1D1, PFN1, DIDO1, COPS3, PARP1, APEX2, NSF, STX12, RAB14, IDH3B, MTHFD1, PTDSS1, MYH14, RAB5B, HIVEP1, RSL1D1, IPO5, MAT2A, SEC62, DDX18, DLG1, USP24, EPRS1, EIF2AK2, RAB35, EIF3E, PSMA2, DDX17, COX4I1, KATNAL2, WDR48, PYGB, LIMA1, NRAS, CNDP2, GANC, NT5E, SLC39A14, HPSE, TLN2, USP14, LRRC59, FSTL1, SPRTN, PAICS, TMEM126A, ARHGDIA, MAP2K1, NDUFAF2, RNMT, SDHA, LGALS3, FAM111A, LSS, PPIC, ACTBL2, LMBRD2, NIBAN2, AHCY, TXNRD1, TOMM22, EVI2B, UAP1L1, CAPN2, USP39, PPIL2, AASDHPPT, PTGES3, SCARB1, TOMM34, HMGB3, VCPIP1, SLC39A3, SLIRP, MAP4, SCP2, SNX27, SUPT5H, BCOR, DDX3X, YLPM1, RPL3, STUB1, PDE1C, SNU13, RECQL, MATR3, UBR4, SRSF9, IWS1, ANAPC7, HLA-A, CBR3, RDH14, PCYOX1, ZNF326, PTBP1, SEC31A, ATP2B4, UBFD1, RALY, PCBP2, EIF3I, ANXA7, HIP1, RBM25, GLG1, DNAJC8, KHDRBS1, PRDX6, MYDGF, FLOT2, PABPC4, SLC37A2, SLC16A1, NUP155, RPL7A, SRSF7, ZNRD2, XPC, HMGB2, HYOU1, G3BP1, RIOK3, IGF2R, COL6A3, PSMD13, TRMT112, BRIX1, SF3B6, CKAP4, EIF3H, RPL15, DDX49, COPZ1, TCF25, NDUFA5, TRAPPC4, CNTNAP1, NMT1, SCAMP3, HINT2, RRAS2, FRAS1, ATP5F1C, DRG1, PLOD2, USP22, HMOX1, EWSR1, ANXA11, PNN, TOMM40, BLMH, UNG, BCAS2, TMED2, CAPZA1, DCK, ARPC3, RCC1, TRIM28, SLC25A24, TXNDC5, NUDC, CPOX, NDUFS4, NUP214, CCDC50, HADHB, GMFB, DTX3L, RIN1, DERL1, LTA4H, CBX5, CNN3, MIB1, ZNF451, MYO1C, EIF5, RPL12, SRP14, ANAPC1, API5, HEG1, YTHDC1, ACTR2, CAPSL, ZC3HAV1, TFRC, M6PR, SEC24C, MTCL2, TSR3, CARM1, DYNLT1, LACTB, GOLGA7, UQCRC2, ANAPC5, NNMT, HERC5, EDIL3, PDLIM5, PDHB, CARHSP1, RPS28, S100A13, PPM1B, STAT1, MYH9, UBXN4, PLEKHO2, STAM, HNRNPAB, TRMT6, PSMD2, NME1, PGLS, SLC7A1, BLVRA, GRSF1, CCDC154, EZR, MXRA8, HSPA9, LRP10, HNRNPDL, TJP1, TCEAL8, FLNB, SNAP29, CLTC, OLA1, TMEM87A, OAT, OSBPL3, PLSCR1, VCL, ATP6V1C1, UBXN1, PSMD11, ACTN4, TELO2, RPLP1, KDM1A, CD320, APEH, DDI2, COPB2, ECHS1, DYNC1LI2, COPA, PGP, RTRAF, CLIC4, FGD4, HSPA8, AP1B1, PC, CUL2, RRM1, PDIA6, TRNT1, UBL5, RPL18, ADSS2, ARL8B, SQLE, GANAB, C1QBP, CASP4, POLE3, CIRBP, ABRAXAS2, AHSA1, RPS13, RPL35A, HK1, OCLN, NRDC, PTPN1, DAB2, LYPLA2, ACAT1, UBE2I, SEC24A, PPHLN1, SPCS3, IPO11, SNRPF, DDX47, SCAF11, VPS13C, GPAA1, CTHRC1, PSMD7, MAP2K2, CEMIP2, DPP3, CCDC71L, SNRPG, RPN1, UXT, DCAF6, DYNC1I2, TMX1, ESD, TARS1, OTUB1, PLIN3, OSBPL9, UBA2, ERO1A, PPP1CA, ACBD5, PTPN23, IGF2BP3, SOD1, EEF1G, IMMT, CNOT12, FERMT2, AP2S1, LSM2, TOMM5, NUDT21, RPL8, APBB1IP, SFN, PSMD1, KIF23, VPS35, SLC16A7, TTYH3, DUSP14, CNN2, RPL27, CHD4, HARS1, PRRC1, PGD, MORC3, MET, PSMC5, PSMD3, TPM1, USF2, CTSD, PKM, HSPA5, PRKAR1A, GEMIN5, DSTN, CYRIB, ABCC10, RFC4, DCAF11, SRP19, CLTA, HGS, RARS1, CHP1, NASP, NDUFS8, GTF2F1, EEF1B2, PDPR, CS, IARS2, RHOBTB3, RPS11, TMX3, EPS15L1, GTF2F2, HEXB, KRAS, SART1, CIT, POLA2, RPL5, OTUD5, ANKRD13A, SLC39A6, TKT, GNPDA1, RPL38, DDX1, SLC29A1, TNPO1, ABHD17B, RPS7, SAP30BP, YWHAG, SUCLG2, MRI1, THY1, NUCLEOLIN, MAN2A1, PSME1, ACOT13, MTCL1, TOLLIP, HNRNPA2B1, SUMO1, ANO6, DNM2, HMCES, SMS, ATP2B1, XPO1, GNPDA2, C5orf15, PLRG1, KPNA2, USP5, HIP1R, FKBP8, ILKAP, ANKRD44, CYFIP1, PPIH, UBL4A, MIX23, NPM1, EIF4G1, TMEM214, TOM1L2, PBRM1, C1orf21, STIP1, RNF169, CFAP69, ARHGAP29, ENPEP, RPS3A, ANP32E, SH3KBP1, TCEA1, ATP5F1A, ETHE1, RP2, RPL11, PDE12, FRMD4A, SLC26A2, ACSL4, TOR1A, NME2, PAPSS2, TRAPPC10, APOBEC3G, RAB32, HINT1, SERPINB8, SP3, AHNAK, TAGLN2, KPNB1, SRP54, CPSF7, GGA3, ZUP1, TMEM45A, TUBB6, SFXN1, ATP1B1, TOR1AIP1, LRRC40, NR3C1, CAVIN1, AP3D1, TRIM45, CDV3, NIT2, YWHAE, CAPZA2, CDK1, NRXN3, SET, SAFB, H6PD, UBTF, TOP2B, DDX46, VCP, TOM1, OPTN, GSR, GNB1, PEPD, FMR1, GALNT2, FASN, MYADM, MCM2, RAB5C, WDR77, EIF3G, BABAM1, SPC25, BASP1, SHCBP1, FHL3, VASP, H1-5, CBX3, NCBP2, GBP1, SMARCC2, KIDINS220, OSTM1, DUSP3, KIF4A, SF3B1, CLPX, AARS1, SNX1, KIF14, MAPRE1, UBE2M, SF3B3, NSFL1C, ATP6V1A, SLC39A10, PABPN1, DNAJC7, FBXW2, SYNCRIP, USP25, EEF1D, PGRMC2, USO1, MRPL46, SPTBN1, DDX19A, SND1, TTBK1, SLC2A3, RAB3GAP2, RPL22L1, S100A6, FARSB, FZD6, CAPZB, CLNS1A, TMEM259, TCP1, USP10, PICALM, MED27, CUL5, TRIM44, TMEM9, MMS22L, ARL2BP, PDCD6, PSEN1, TXN, PSMB2, TDP1, NACA, TLN1, IST1, RAB2A, TMEM43, PRPF4, DDX6, GOLGB1, STX7, LPXN, ARL1, RPIA, DDB1, PSMC4, MBOAT7, EIF6, NOSIP, PTGFRN, IMPDH2, TCEAL4, ARID2, NOM1, NCAPH, EGFR, FILIP1, GNAS, ARL2, PLPP3, CHIC2, EXOC4, USP34, BSG, GADD45A, RPL7, DCPS, DHRS1, FIP1L1, GOT2, CPT1A, RPS2, SEC63, XRCC1, THRAP3, ACSF2, GALE, SLTM, TWF1, RAD23A, CNOT11, ELOC, CBX6, ALCAM, HECTD1, HSPA1A, BYSL, LBR, PGK1, RRS1, BACE1, PRKCSH, PRDX4, EIF4B, RPS21, GNB2, VANGL1, EEF2K, HMGN2, ATP2C1, EHD4, RPL23, ANKRD23, DPAGT1, TACC1, CSE1L, NDUFS3, SLC22A5, VASN, PRPF40A, ABR, P4HB, IGF2BP1, S100A10, LRRC41, AP2B1, ATP2A2, MLLT11, VDAC1, SLC38A7, TMT1A, SDC1, NUP98, PLS3, HSPH1, TIA1, EEF2, RSF1, ACLY, KDSR, RFC2, MTREX, RAD23B, CAV1, AIMP2, HNRNPA0, GCLM, CDC40, LANCL1, NAPEPLD, UQCRB, IER2, CRKL, GLRX3, PLP2, GET3, RRAS, CACYBP, HSPA6, CTTN, CLN3, TAX1BP1, LAPTM4A, SPATS2L, RBM8A, KIF11, RAB10, SELENOS, PML, IPO7, NUDT5, BCAR1, SNX5, RBM10, ALDH9A1, TJP2, NOP2, PPAT, PCLAF, DNAJC13, DEK, DST, NPC1, RAP1GDS1, PCM1, SMAD3, PARK7, SPRYD4, POLR2L, ALDH7A1, SEC61B, RPS19, MYOF, UBA3, AKR1B1, HNRNPU, SNX6, PSMD4, PSMC6, MYL9, VDAC2, AK3, SH3BGRL3, BCLAF1, ANKFY1, SLC38A2, HADH, LDHA, LEMD2, FKBP9, GLO1, VBP1, CCT5, UBAP2L, PPP3CA, SLC5A3, RANBP2, PSIP1, SUPT6H, ABHD17C, TPM3, GEMIN6, SRM, BRAP, RPL6, IDI1, TMEM263, STXBP1, SNRPD1, SDCBP

Column: 41598_2017_15194_MOESM4_ESM.xlsx-Modification_specific_peptides-Gene_Names
Caption: Supplemental Table S
Genes (1905): FUBP3, PLPBP, DDX47, TMPO, RAB3GAP2, AARS1, NDUFS4, PPIL2, SQLE, RPS15A, PDPR, VIPR1, ZNRD2, MRPL46, PPP1CC, FARSB, ZRANB2, TRIP13, RBM6, DNAJC7, NGLY1, OTUD7B, PAICS, COPG2, QKI, PAFAH1B2, NUP214, AHNAK, PML, NR3C1, HNRNPK, PGD, GNB4, GNL1, DNAJA2, GEMIN5, RPS18, ACADVL, H4C1, YWHAE, PPP1CA, RP2, MBOAT7, SAFB, LAMP1, SBDS, CCDC93, LTA4H, SLIRP, CFL2, MCM6, LDHB, TUBB6, THRAP3, SEC63, PEPD, NOP58, GSR, PTBP1, GANAB, TOM1, TEPSIN, FANCI, SSR4, PLOD1, RPL37A, YWHAG, PABPC1, EEF2K, GOT1, PC, AASDHPPT, EIF1AX, APC, PSME3, TOMM5, APOBEC3C, MAN2B1, LPP, RPL22L1, NEDD4L, EEF1G, ATIC, ATP2B4, C5orf15, RBM39, SRSF9, RPL35, IARS2, SCAMP2, LDHA, IPO11, HSDL2, DUT, PSMD1, YKT6, UBE2L3, NCAPD2, FNTA, CUL5, MYADM, VAT1, RPL22, WDR82, GTF2I, TPT1, PSMC1, EHD4, HUWE1, RPL7A, HMGB3, EPHA2, HMCES, G3BP2, TRMT112, TMEM109, RPL12, MAP4, RPS15, KIF4A, PICALM, CPSF7, TOMM40, STRAP, TMOD3, HINT1, PPDPF, EPS15L1, VDAC2, AIP, PSMD3, ARL8A, KHSRP, TOMM70, POLR2L, RPL30, PIEZO1, NRDC, NAE1, SLC7A1, RANGAP1, BCAR1, KDM1A, S100A11, APEX1, TOP2A, CLTC, AIMP1, ITGA3, PHB1, KIRREL1, LAPTM4A, PEX11B, EPN1, RPL13, RPS24, ATP2A2, GET3, SMARCC2, PCLAF, MSMO1, TRIM45, RPS27, PBRM1, PATJ, PLOD2, SERPINB8, F2R, EEF1B2, LIAT1, NPC2, NEK7, PTDSS1, SDC1, EPHX1, STAT1, MMS19, TK1, TP53, TTBK1, IER2, P4HB, LRRC59, TXNIP, GSTM2, VDAC1, MYSM1, CD44, ALDH9A1, SLC12A2, FDPS, DDX17, PCBP2, GEMIN6, MSI2, CAST, FKBP3, FKBP7, RPS23, FMR1, UBQLN2, FBLL1, RPL11, IST1, PLEKHO2, OTUB1, DTX3L, SUPT5H, CMPK1, HIF1A, PARP1, CTHRC1, ERGIC3, ANXA6, YIPF3, UBL7, PLS3, ACAT1, SLC38A2, HSPA1A, PIK3C2A, SACM1L, CSTB, TOM1L1, PNP, ANKRD13A, EFHD2, FRAS1, GALK1, YWHAQ, EIF5B, TIA1, PSPC1, LPXN, USP24, EGFR, RSL1D1, MED14, TAX1BP1, G6PD, CNDP2, PCYOX1, LSS, PSMD14, SNX6, CLCC1, RPL18, ITPR1, NANS, ANKRD44, HADHA, CACYBP, UTP4, TRA2A, SAXO6, PFDN5, YTHDC1, MIPEP, TMEM259, FANCE, FSTL1, TRAPPC4, SNRPC, TOR1AIP1, PSMC5, RNF114, PPM1G, CBX6, PTBP3, LEMD2, PSEN1, USP39, ATP5PF, TIAL1, CAV1, LDLR, ADK, NAP1L1, M6PR, PCID2, TMEM126A, VASP, AAMDC, DDI2, ZC3H14, STMN1, PACS1, LAMTOR1, CROCC, ERLEC1, IDH3B, PCK2, NOP2, DNAJB11, PSMA1, PFDN1, USP22, TMEM43, TPI1, IL6ST, SMC5, DDX18, ANXA2, COPS6, DARS1, LENG8, MCM4, IDH3A, LSM2, SMC4, OPTN, RNMT, TMEM9, BCAS2, PLRG1, FTSJ3, CRIM1, CCT6A, DPAGT1, DIP2B, PPA1, EIF2AK2, CAPZA2, ATP6V1A, RBM14, FH, UPF1, SNX27, NT5E, LMNA, ITPRID2, CALD1, OGDH, PPP3CA, CDC42, PLIN3, FLOT2, TPMT, NUMA1, CPNE1, RPS8, CRKL, RPLP2, SF3B1, USP5, POLA2, ACTN4, SP3, ALCAM, ATP5PB, VPS13A, EMC1, RANBP2, XPOT, RUVBL2, DST, PRDX3, MTPN, CBX3, MAP2K2, RPRD1B, NRXN3, DPYSL3, PAFAH1B3, SMARCC1, HNRNPU, PIMREG, B3GLCT, UBL5, DCAF4, MFSD1, AIFM1, SNX3, HSPA5, VPS26A, TUBB4B, EIF2S1, ZC3HAV1, SMARCE1, MSN, CNTNAP1, LGALS1, HNRNPAB, MYH10, USP7, DYNC1LI2, ATP11B, CBX5, VPS29, FUS, ANXA4, SET, S100A16, RPS12, SART1, NDUFA8, DSCAM, IGF2BP2, STARD7, NSFL1C, ABHD17C, USP15, SLC26A2, YAP1, RSF1, RAB11FIP5, MAN2C1, NNT, GMPPB, ATP5F1D, ACTR1A, GGCX, C1orf21, IGF2BP1, DDX49, SLTM, H2AC21, ARL2BP, DCTN4, RPS2, NAPA, FGF2, RPS21, RSU1, NACA, ARF4, SFXN1, GNAS, PMVK, ADAR, KHDRBS1, WARS1, RABGAP1, SEC62, OCLN, CCDC71L, RAB34, TCEAL1, DNM1L, TRAPPC10, PIR, AP1B1, SMAGP, XPO1, MDH2, RAB10, MXRA8, SEC31A, TUBB2A, IMMT, NASP, MLEC, LOX, HDGF, CLN3, FEN1, CTNND1, ARPC2, PSMD10, DDX42, NCAPG, PSMD2, ANKFY1, MTCL1, LIMA1, TACC1, PSMD13, HSD17B10, HS2ST1, GSTP1, WASHC5, DCTPP1, OSTM1, HIP1, DCK, TBCA, PPP4R2, SMU1, ATXN3, CCDC50, ATP5PD, TGFB1I1, SAFB2, PHF6, UQCRC1, SLC25A5, PPP6C, CTPS1, TMEM87A, UNG, PSIP1, HNRNPR, CCT3, JAG1, MMS22L, SCAF1, OAT, DDX39B, NDUFAF1, EMB, SUMO2, VPS45, ROCK1, GBA1, LAMC1, SCD, APEH, RAB5C, MME, PJA2, RPL9, GNPNAT1, L1CAM, YWHAZ, SRP72, TLN1, EIF2B1, SEC22B, RPL7, SPARC, FCHO2, POLR2E, PSMD11, RABEP2, RPL17, UCK2, HARS1, ITPR2, ANXA1, OSBP, GPR107, ARFGEF3, HMGN2, UBE2M, PAK2, DHRS1, RARS1, USF2, TUFM, DDX46, WDR77, SUZ12, ARL1, AKR1B1, SGTA, PRDX5, ZPR1, FLNC, SLC37A2, PSMB5, PFN1, HDAC7, PLEKHA5, VPS25, CKAP4, SLC16A1, ARID2, NUDC, PRDX1, SLC25A6, PTMS, VBP1, RAB32, RPL15, PRKAR1A, TRAPPC14, CDK1, WASHC4, EIF3H, DLD, RPN1, SLC25A11, CD320, PLCB1, VPS13C, SF3B4, ACTR2, MYL6, MTCL2, HNRNPH1, PPHLN1, MAP2K3, SLC20A2, HSPH1, SLC25A24, USP19, ETHE1, TCEA1, SNRPD3, EIF4H, NNMT, ESD, CEMIP2, PARK7, CTNNB1, LRPPRC, SOD1, ABHD16B, SKP1, TIMM44, CLPTM1, BUB3, ABCC1, HM13, TJP1, SLC20A1, HDAC2, VAMP4, DNAJB12, GLB1, IGF2R, ARL15, FZD6, PKN1, LARS1, ZWINT, KIF5B, PABPC4, ANO6, PPAT, RNH1, ILF2, RBM8A, ACTG1, BACE1, ATXN2L, GDI1, RAB8A, CNOT12, RAI14, PIK3C3, ERH, UBA2, ARHGAP29, PACSIN3, BCLAF1, RFC3, DCUN1D1, DCAF6, RNPEP, ATL3, EEF1D, PDLIM5, LRPAP1, PABPN1, HSPB1, IPO7, SHCBP1, SRP19, ATP5ME, WDR26, SH3BGRL3, HNRNPA3, EFNB1, HAUS8, USO1, DHRS13, LRP1, ELOB, GTF2F2, RHOA, SLC30A7, GINM1, EWSR1, ENO1, LMNB1, UIMC1, CTSB, EXOC4, RBM15, RPS4X, PGRMC2, NCLN, CBR1, ADPRS, RPL14, DDX3X, PCM1, ILRUN, NSF, ATP5MG, MYO1C, ARCN1, FCRL3, BCOR, RPL36, RFC2, PRDX6, CIAO1, SLC5A3, STT3B, BIRC6, RAB5B, PLAA, CTNNA1, EID1, CSPG4, H1-4, UBFD1, IGF2BP3, SLC2A3, SNX1, IQGAP1, XRCC1, NIT2, ARPC3, ADAM9, CYRIB, EVA1A, MORC3, HNRNPF, GAA, PGLS, SPART, SLC39A6, CDC73, POLE3, SDHA, UBR2, SSR1, KATNAL2, CD46, CD151, GNA11, CIP2A, CAPN1, GNB1, ODF2, SUMF2, SNRPE, MCRIP1, PSMD6, PSMB1, ZFR, ACSL3, PKM, STT3A, RCN2, ABRAXAS2, VSIR, GDI2, SPCS3, TSPAN10, FAM111A, CASP4, CAPZA1, EVI2B, RELA, SLC39A14, LASP1, SFN, SLC16A7, CKAP2, PSMD12, RTN3, PRPF19, CDH2, GOT2, LANCL1, RPL27, STX4, DHX9, AP1G1, PGRMC1, SFT2D2, MGRN1, MVP, ARL2, RNF169, RAB2A, MAGED2, RPL24, ATP1A1, POLR2A, OLR1, UBE2T, KPNA2, TOLLIP, AP3D1, HNRNPC, HERC5, ACOT9, GBP1, RPN2, GABPA, MACROH2A2, GPAA1, KRR1, DDX19A, SRI, ACBD5, KCTD10, CCT2, KIDINS220, DERL1, XPC, ALDH7A1, WDR48, BLMH, DDT, DLG1, APRT, PSMA5, SAMHD1, VIM, TUBA1C, ACSL4, SERBP1, COPS2, PSMD7, ESYT1, PSMA3, TCIRG1, DNMT1, U2AF2, SCAMP1, MIB1, UTP25, CFAP69, PI4K2A, NRBP1, TSN, COX5A, HAGH, MED27, MGST3, XPO5, KRAS, TRIM28, TLN2, IDH1, SLC25A3, UBASH3B, PTTG1IP, HK1, HNRNPUL1, ITCH, CORO1B, SLC38A7, RPS20, S100A6, RNF26, INTS7, SPC25, HMOX1, RFWD3, SNU13, MYH14, RRBP1, EXD2, SPRTN, CHMP2B, PSAT1, CNP, CELF1, NAPEPLD, SIVA1, CDV3, HNRNPUL2, GLOD4, RPL27A, PSMD9, BRIX1, CDC50A, DHX38, PNN, GMPS, AP2B1, SLC25A1, ACP1, MPP2, TMEM45A, CAND1, EIF3F, ANAPC7, CYP4F12, HMGN1, LACTB, PA2G4, BABAM1, PPP2R1A, AK1, IDI1, RPL4, VAPA, SMC3, EPRS1, RPL10, CCT7, CUL3, FAM168A, ACTN1, RPS5, SEMA5A, HEG1, ARHGEF1, TUBB3, CHD4, PDLIM7, PTGES3, UBXN1, SRRM2, GTF2F1, SEC13, EDIL3, PRRC2C, TPM4, CBR3, PSMD8, PTK7, SLC30A1, PACSIN2, SRP54, MAP7D1, TOR1A, HYOU1, NOSIP, RPS6, SAP30BP, SH3BGRL, AHCY, COPS3, IPO8, PPIC, TRAP1, TDRD5, SLC29A1, STOML2, PFN2, NOM1, NME1, CYFIP1, PTPN23, ATP2C1, ANTXR1, RHOC, SLC7A11, MYO6, DNAJB4, RIC8A, RPL34, SPATS2L, SPCS2, SRP9, RO60, EIF4G1, GCN1, RPL21, KARS1, KCTD5, TWF2, CTSD, DHCR24, CNOT9, DYNC1I2, DDX27, MPC2, ADSL, SRSF7, XRCC6, UBXN7, OSBPL9, PYGB, LMBRD2, APIP, GSTO1, FBXW2, NDFIP1, TJP2, LBR, PGM3, NUP54, EIF4B, GALNT2, TPM2, PDIA4, NAA38, CBX1, COXFA4, ERBIN, MET, RPLP0, FAU, MOSPD2, RPS3A, PSMB2, RPS7, RPL23, MAN2A1, U2AF1, AP3S1, AGFG1, OTUD5, PELO, RAB7A, MDH1, WIZ, SNAP29, SLC39A3, ENO2, GPRC5A, RPL8, LGALS3, RIN1, DNAJA1, HSDL1, CADM1, DAPK1, RANBP3, SERPINB6, DBNL, LAP3, SRSF10, TMEM184C, SND1, RNF168, GGCT, COPZ1, PSMD4, RPL32, FAABTP, PPME1, TOPORS, MSH6, FKBP8, MPZL1, FBL, PAM, ILK, APOBEC3G, AP2S1, RAC1, NDUFS3, RAD23A, IL18, AP3B1, HNRNPDL, FLII, MSH2, PGK1, DDX1, RPS27A, KANK2, GLRX3, ANAPC5, SP140L, TMT1A, ARHGAP21, AAMP, VAMP7, BLOC1S1, MAT2A, GJA1, MTHFD1, ABCC10, CHIC2, TARDBP, FANCD2, TOM1L2, RPL5, STMN2, ERP29, MCM5, YARS1, CKAP5, CAP1, EEF2, SCARB1, SQSTM1, RCN1, PGM1, DCTN1, SMC2, RMDN1, DIAPH1, PGP, CFAP36, RPL18A, RPLP1, HPCAL1, RTN4, SH3GLB2, TCOF1, PFKP, H2AX, PRKDC, TNPO1, GPS1, TMEM165, CUTA, CS, HGS, RPL10A, PSMA2, NHP2, DPYSL2, RAB11B, RPL3, ACTR3, SYPL1, ATXN2, SF1, IWS1, UBE4B, CHCHD3, UMPS, GBE1, PDCD6, HPSE, DNAJB2, PREP, GDPD1, ANKRD23, ATP6V1G1, TBCE, USP25, OXCT1, PURB, SPTLC1, FKBP1A, HSPA8, NIBAN2, SCAF11, TMEM263, TCEAL8, CSE1L, AK3, PSMB3, HNRNPH3, AMOTL2, YBX1, SDC4, RHOBTB3, RACK1, SLC43A3, TALDO1, GPI, COPB2, PSMA6, UTS2, MTA2, OLA1, DDOST, HDGFL2, SMS, MYO1B, NRP1, TOMM34, PLEKHM3, SRP14, NCAPH, HPRT1, TRIM32, PSMB6, GLO1, NUP93, CCDC154, CAP2, UBA1, ABHD17B, SSRP1, DDB2, RPS3, RPS13, PRPF40A, PAPSS2, PSMC6, RRAS, SPTBN1, UBE2N, MRPL49, STAM, PPP1R12A, PSME2, ECHS1, NUP153, XRCC5, AHSA1, EIF4A3, SHMT2, ADCY3, PANK4, EPB41L5, EAPP, TBC1D15, SELENOS, UAP1, FUBP1, FOCAD, PDE1C, ADSS2, ANXA11, KIF16B, EIF3M, LRRC40, SCRN1, CAVIN1, ACOT7, ZNF326, PLSCR1, ZYX, NPLOC4, ANP32A, CYB5R3, HBEGF, GADD45A, SLC3A2, G3BP1, NDUFS8, PSPH, C12orf57, CALCOCO2, USP14, SNRPD2, RPS6KA5, EPS15, ACAD9, USP34, NAP1L5, DDB1, REEP5, SCP2, KIF11, CYP51A1, TPM3, TCEAL4, RTRAF, EMD, KIF23, TPM1, NQO1, POR, NDUFA5, DHPS, SRSF1, ITM2B, SLC6A8, HIP1R, RPS16, SEPTIN7, BANF1, CORO1C, NUDT5, ELAVL1, GANC, RALY, ARL8B, ARF6, RPS25, NUTF2, CAVIN2, SFPQ, TDP2, CENPP, MAPRE1, GNB2, COPA, UTP6, MCL1, GNS, DNAJC13, GLS, PGAM1, RPL13A, ASPH, ATP5F1B, CNN2, UBE2V2, ATP10D, NUP43, CCDC14, SLC1A5, SLC39A10, CALU, SRSF6, COL12A1, TMED2, ITGA5, PTGFRN, DYNC1H1, SPTAN1, PCNA, C1QBP, MARCKS, XPO4, RAB14, SNRPB2, LAMB1, RABAC1, CIRBP, AP2M1, TXNDC17, RAB3B, PPIH, CLPX, SUB1, UBA3, TXNRD1, PRKCSH, EIF3E, SEPTIN10, TMX1, PKP4, NUP188, PRMT5, RAB35, JAK1, TAF15, SLC7A5, UBA6, IARS1, SDCBP, BAG2, EMG1, UBR5, ANLN, STXBP1, FKBP10, PCNP, SNRNP70, TRAPPC1, HP1BP3, ELAVL2, KPNA6, NUCLEOLIN, THY1, PEG10, PHB2, SNX5, ARHGDIB, ATG3, PRDX4, UAP1L1, MYL9, UTRN, ACAT2, RCC2, ALYREF, VCP, STAT3, CAPSL, VANGL1, PPIA, HINT2, CTNNBL1, TRMT6, LRP8, PALM2AKAP2, CAPRIN1, CEP55, PSMA4, SPRYD4, BLVRB, FIP1L1, AKAP12, SUMO1, RANBP1, PFDN6, HEXB, SNRPG, SLC4A7, OXSR1, GAPDH, HIVEP1, PARP14, UBE2V1, TXNDC5, PHGDH, RHEB, SCAMP3, YARS2, ALDH16A1, TM9SF3, FHL2, TG, STK24, PPP1R7, P3H1, CIT, CTSA, HNRNPL, ANTXR2, NDUFA12, NMT1, MTX2, FAM234A, UBTF, SYAP1, PSMA7, GRSF1, RFC4, TOMM22, RRAS2, PSMC4, BASP1, PRPSAP1, FLNA, CUL2, ALDOA, STEAP3, SNRPF, PRPF4, CAPN2, NARS1, ACO2, HSP90AB1, UBXN2A, PTOV1, YWHAH, MYOF, ANXA5, RPL38, HADHB, SERPINB2, RPL6, ANXA7, NRAS, SLC39A7, USP13, HNRNPA2B1, DEK, RPS10, EXOSC10, ALDH18A1, RECQL, GTPBP4, DYNLRB1, UBE2Z, ERO1A, TECR, ATXN10, KPNB1, NPEPPS, CWF19L1, SPC24, CNOT11, DNAAF5, ANAPC1, ANP32E, VASN, VPS35, GMFB, USP10, APEX2, KRT18, GOLGA7, ARPC5, TFRC, NECTIN3, BOLA2, TCP1, TSR3, CPOX, NDUFV1, RPS28, ME2, FKBP2, GRIPAP1, DDX6, MCM3, SAE1, PDCD5, GTPBP10, SF3A3, PSMC3, GGA1, FAM120A, TAGLN2, GNPDA2, GNPDA1, EIF5, HBS1L, OSBPL11, USP1, ATP8B1, FASN, PLPP3, CUL4B, RRM1, NPC1, DAB2, PPM1B, LRRC41, NSDHL, GSTM1, IFIT3, TARS1, AHCYL1, TELO2, MIF, LMO7, VCL, LYPLA2, COX4I1, HSPA9, GYG1, H1-5, MIX23, UBR4, RAB3A, HSP90B1, BRCC3, TMEM214, PAFAH1B1, CARHSP1, CDC40, EIF3I, AP1M1, AIMP2, HNRNPD, ACTBL2, NBR1, RBX1, CFL1, SLC26A6, NCBP1, MYH9, EIF3G, KIF14, NUP35, DRG1, TMX3, TRIM44, CNN3, DIDO1, EIF3B, SERPINH1, NUDT21, BTF3, S100A10, ELOC, ATP5PO, IPO9, RPL23A, ATP6V1C1, AP2A2, TTC1, SEC23A, CAD, HNRNPA1, SLC1A4, RAB1A, FAM174A, ITPR3, UQCRC2, PLCB4, DUSP14, ABHD17A, SUPT16H, SCARB2, HSD17B4, TOX4, ACLY, MAP1B, TTYH3, TGFBR2, MAT2B, USP9X, GIPC1, CDC37, SLC9A7, RPL28, NCKAP1, CCT4, RBCK1, UGP2, EIF4E, YLPM1, APOL2, FAF1, H6PD, CARM1, CHD1, F3, ZUP1, EFTUD2, PSMD5, PDCD6IP, PRKAG1, PUM2, TTLL12, ARHGDIA, ACSF2, TFG, INTS13, FHL3, KDSR, SYNCRIP, SH3GLB1, NCBP2, ILKAP, RNF220, EIF2S2, ZFYVE28, BLVRA, TCF25, CLIC1, CHTOP, TWF1, SF3B6, WDR1, AATF, ATP5F1C, KTN1, CLDN11, IDH2, SAR1A, MAP2K1, PM20D2, SIN3A, DCPS, PTPA, AP2A1, PLEC, RAB18, NIBAN1, DYNLT1, DAG1, UNC45A, OR51V1, SMAD3, DSTN, PDIA6, HNRNPLL, EIF3D, DAZAP1, SSB, API5, PFDN2, CLNS1A, COPG1, FN1, NF2, MAGED1, UBAP1, STX7, POLD1, PLP2, NUCKS1, BRAP, SF3B3, SLC19A1, RAD23B, DLGAP5, TIMM13, MTCH1, SEPTIN11, SMC1A, PSMC2, FKBP4, IQCH, SAP18, SUCLG2, STUB1, STAM2, MRI1, EIF3L, FLNB, SRSF3, CPNE3, ATP1B3, ATP11A, GLG1, PNMA1, SEC24A, TDP1, ARHGAP1, UQCRB, PTMA, RPL35A, CPT1A, RCC1, NUP155, UCHL5, S100A13, APBB1IP, MARS2, CAPZB, RPL31, TRIM23, HSPE1, CSDE1, FBXO28, NDFIP2, FRMD4A, SORD, BSG, ETF1, MARK2, ABCF1, NPM1, BAX, RDH14, OSBPL3, SNX2, RGS10, MFF, ZDHHC20, VCPIP1, AKR7A2, MORF4L1, SEC61B, HAT1, AUP1, HMGA1, RELCH, UFL1, CHP1, SMAD2, PTGR1, RAD18, TPD52L2, PDE12, SEC24C, SF3A1, PRPF8, SRM, GOLGB1, HNRNPA0, TBL3, PCBP1, ARPC4, CCT8, HSPA4, NUP37, SDC2, TRA2B, TUBB, OGT, DUSP3, RABGGTB, MACROH2A1, FERMT2, UBE2I, TPR, IFI16, IPO5, PCMT1, MTREX, WRNIP1, SLC2A1, NUP98, RBBP7, ITGB1, EIF2S3, CAPNS1, PSMB4, RPIA, SF3B2, TAGLN, ACADM, COL6A3, PRAF2, DDX5, CDC5L, GFPT1, TXN, PTPN1, SUPT6H, CAMSAP2, CLIC4, RPL29, ILF3, ARPC1A, FGD4, POGLUT3, LRP6, ARL3, FILIP1, MOGS, BYSL, TOP2B, DBN1, NME2, YWHAB, HNRNPM, IMPDH2, SPOUT1, RTCB, STX12, PRRC1, MCM7, MATR3, EHD1, RAP1GDS1, STARD4, DNAJC8, GART, EZR, HECTD1, MYDGF, CCT5, EPB41L2, EIF4A1, EIF4G2, DCAF11, RBM10, ETFA, NUFIP2, UBAP2L, LRP10, ZNF451, HEBP1, ADRM1, STIP1, CLIP1, GPD2, IPO4, UFD1, SH3KBP1, NUP50, GALE, RDX, ATP1B1, RUVBL1, UXT, BZW2, UBXN4, HMGB2, COPE, SNRPD1, TMEM127, XAB2, CRTAP, PPIB, BTBD17, HSPD1, UBL4A, EIF3A, PDIA3, UTP15, CANX, GNG12, ARB2A, SLC22A5, MCM2, LCK, HADH, RPL19, RAN, COPB1, NELFB, DNM2, CCAR2, RIOK3, ENPEP, COLGALT1, ABR, NDUFAF2, HSP90AA1, GGA3, PDE8A, MLLT11, RPS11, HLA-A, ATP2B1, SNRNP200, CALR, RPA1, AXL, CLTA, TGFBR1, LSM7, RRS1, VARS1, VAMP5, FKBP9, GINS3, PRMT1, ATP13A3, RFC1, RPS14, TRNT1, CTTN, YTHDF2, OSGEP, EEA1, MCCC2, RPS19, SLC12A4, DPP3, RBM25, SNRPA1, GNAI2, TKT, PDHB, LMNB2, ATP5F1A, NONO, ERP44, RPS9, MSTO1, PEBP1, ADNP, CPSF6, EIF6, GCLM, ACOT13, DNAJC2, RACGAP1, GLTP, PSME1, TMEM59, DHX15, DLST
